Paper: PMC11136656 (part 1 of 2)
Gene lists read by software from the paper's tables and supplementary files (Rummagene). Names were converted to human gene symbols, whatever the organism studied; row order is not kept.

Column: 41388_2024_3025_MOESM1_ESM.xlsx-Upregulated_log2FC_0_32-Up-reg
Genes (158): AARS1 ACTMAP ACY1 ADM2 AKNA ALDH1L2 AMIGO2 ANKRA2 ANKRD11 APOL6 ARHGEF2 ASNS ATF3 ATF4 BCAT1 BLTP3A CAMTA2 CARS1 CBS CCDC59 CDC42EP2 CEBPB CEBPG CHAC1 CLTCL1 CNOT12 CORO2B COXFA4L2 CREB3L4 CTH DDIT3 DDIT4 DDR2 DENND3 EGR1 EIF1 EIF2S2 EIF4EBP1 EPRS1 ERFE ERRFI1 ETV5 FAM107B FAM167A FAM43A FIBIN FST FYN GADD45A GADD45B GATA6 GLYCTK GOT1 GPT2 GRPEL2 HAX1 HERPUD1 HMOX1 HNRNPA1L2 IFI16 IGFBP1 IL16 IL1B IL6 INHBE INPP5B ISLR2 JDP2 KCNG1 KCTD16 KDM7A KLF4 KRT16 KRT18 LONP1 LONRF1 LRRC75B LURAP1L MAFF MAMDC4 METRNL MID1IP1 MKNK2 MKX MMP3 MORN4 MT1X MTHFD1L MTHFD2 MUTYH NARS1 NATD1 NMNAT2 NNMT NSRP1 NUPR1 OPLAH OXLD1 PCK2 PDCD4 PDE4D PHGDH PLAT PMAIP1 PPFIBP2 PPM1M PPP1R15A PSAT1 PSPH PTGS2 PXK PYCR1 ROBO3 RPS6KA5 RSL24D1 SESN2 SHMT2 SIK1 SLC12A6 SLC16A6 SLC1A4 SLC1A5 SLC27A1 SLC38A1 SLC3A2 SLC6A9 SLC7A5 SLFN5 SMOX STC2 STK40 TARS1 TCP11L2 TET3 TFB1M TFRC TIMM44 TMEM268 TPBG TRIB3 TSC22D3 TSLP TUBE1 ULBP1 UNC5B VEGFA VLDLR WARS1 XAF1 XBP1 XPOT YARS1 ZBED3 ZCCHC8 ZFP69B ZNF14 ZNF419 ZNF773

Column: 41388_2024_3025_MOESM1_ESM.xlsx-Upregulated_log2FC_0_32-Up-reg_1
Genes (148): AARS1 ACTMAP ADM2 AKNA ALDH1L2 AMIGO2 ANKRA2 ANKRD11 APOL6 ARHGEF2 ASNS ATF3 ATF4 BCAT1 BLTP3A CAMTA2 CARS1 CBS CCDC59 CDC42EP2 CEBPB CEBPG CHAC1 CLTCL1 CNOT12 CORO2B COXFA4L2 CREB3L4 CTH DDIT3 DDIT4 DDR2 DENND3 EIF1 EIF2S2 EIF4EBP1 EPRS1 ERFE ERRFI1 ETV5 FAM107B FAM167A FAM43A FIBIN FST FYN GADD45A GADD45B GATA6 GOT1 GPT2 GRPEL2 HAX1 HERPUD1 HMOX1 IFI16 IGFBP1 IL16 IL1B IL6 INHBE INPP5B ISLR2 JDP2 KCNG1 KCTD16 KDM7A KLF4 KRT16 KRT18 LONP1 LONRF1 LRRC75B LURAP1L MAFF METRNL MID1IP1 MKNK2 MKX MT1X MTHFD1L MTHFD2 MUTYH NARS1 NATD1 NMNAT2 NNMT NSRP1 NUPR1 OPLAH OXLD1 PCK2 PDCD4 PDE4D PHGDH PMAIP1 PPFIBP2 PPM1M PPP1R15A PSAT1 PSPH PTGS2 PXK PYCR1 ROBO3 RPS6KA5 RSL24D1 SESN2 SHMT2 SIK1 SLC12A6 SLC16A6 SLC1A4 SLC1A5 SLC27A1 SLC38A1 SLC3A2 SLC6A9 SLC7A5 SLFN5 SMOX STC2 STK40 TARS1 TCP11L2 TET3 TFRC TIMM44 TMEM268 TPBG TRIB3 TSC22D3 TSLP TUBE1 ULBP1 UNC5B VEGFA VLDLR WARS1 XAF1 XBP1 XPOT YARS1 ZBED3 ZCCHC8 ZFP69B ZNF419 ZNF773

Column: 41388_2024_3025_MOESM1_ESM.xlsx-Downregulated_log2FC_-0_32-Down-reg
Genes (66): ACVR1C AKR1B10 ALAS1 ALDH3A2 ANGPT1 ARL15 CARNMT1 CDC25A CDCA7 CHIC1 CHORDC1 DISP1 DYNC1I1 FSD1L GASK1B GCLM GCNT2 GLS GPR157 GSR HSPA1A HSPA1B HSPB8 IER5L IGF2BP3 INHBB KLHL23 LDLRAD4 MALT1 MANEA MAP3K14 MCM10 MDFIC MRGPRF NECAB1 NHSL3 NOL4L NQO1 NXPE3 ORC1 OSGIN1 PIR PLSCR4 PLXDC1 POLR3G PPARA PYGO1 RGS17 SLC18A2 SLC2A13 SLC5A3 SPR SRXN1 STXBP6 TGFBR3 TMEM64 TNIP3 TRIM16 TRIM47 TRIM59 TXNRD1 UGDH ZNF367 ZNF654 ZNF680 ZSCAN31

Column: 41388_2024_3025_MOESM1_ESM.xlsx-Downregulated_log2FC_-0_32-Down-reg_1
Genes (56): ACVR1C AKR1B10 ALAS1 ALDH3A2 ANGPT1 ARL15 CARNMT1 CDC25A CDCA7 CHIC1 CHORDC1 DISP1 DYNC1I1 GASK1B GCLM GCNT2 GLS GPR157 GSR HSPA1A HSPA1B HSPB8 IER5L IGF2BP3 INHBB LDLRAD4 MALT1 MANEA MAP3K14 MCM10 MRGPRF NHSL3 NOL4L NQO1 NXPE3 ORC1 OSGIN1 PIR PLSCR4 PLXDC1 POLR3G PPARA PYGO1 SLC18A2 SLC5A3 TGFBR3 TMEM64 TNIP3 TRIM16 TRIM47 TXNRD1 UGDH ZNF367 ZNF654 ZNF680 ZSCAN31

Column: 41388_2024_3025_MOESM2_ESM.xlsx-NRF2_pathway-Gene
Genes (22): ABCC2 ABCC3 ABCC4 CBR1 FTH1 G6PD GCLC GCLM GSR HSPA1A ME1 NQO1 RXRA SLC2A10 SLC2A13 SLC39A10 SLC39A8 SLC5A3 SLC6A6 SQSTM1 SRXN1 TXNRD1

Column: 41388_2024_3025_MOESM4_ESM.xlsx-Upregulated_log2FC_0_32-Up-reg
Genes (78): ABCC3 ACCS ADAM23 ADAM33 ADAMTS14 ADGRB2 AFP AKR1B1 AKR1B10 AKR1C1 AKR1C3 ALS2CL AMH ATG16L2 C1QTNF1 C1S CCDC136 CLSTN2 CLSTN3 CNNM4 CXCL8 CYP39A1 DMPK DOK3 DUSP4 EEF1A2 EEPD1 EGR1 EPHX1 F2RL2 FTL GCLC GPC1 HMOX1 HOOK2 HTRA3 IFI6 IGFN1 IGSF9B INHBB KCNAB2 KCNE4 LRRC32 MAP2 MDGA1 MMP10 MMP3 MOB3C MZF1 NFE2L2 NRCAM OSGIN1 PANX2 PCSK5 PLA2G6 PLCH2 PLXNB3 POPDC3 PREX1 PTGER3 PTGR1 PTPRU SECTM1 SEL1L3 SEMA4B SERINC2 SLC7A11 SLC9A3 SNAP25 SPP1 SREBF1 STXBP6 TNFRSF25 TNFSF9 TNIP3 TTLL7 TXNRD1 ZNF117

Column: 41388_2024_3025_MOESM4_ESM.xlsx-Upregulated_log2FC_0_32-Up-reg_1
Genes (68): ABCC3 ACCS ADAM23 ADAMTS14 ADGRB2 AFP AKR1B1 AKR1B10 AKR1C1 AKR1C3 ALS2CL C1QTNF1 C1S CCDC136 CLSTN2 CNNM4 CXCL8 CYP39A1 DMPK DUSP4 EEF1A2 EEPD1 EGR1 EPHX1 F2RL2 FTL GCLC GPC1 HMOX1 HTRA3 IGFN1 IGSF9B INHBB KCNAB2 KCNE4 LRRC32 MAP2 MDGA1 MMP10 MMP3 MOB3C MZF1 NFE2L2 NRCAM OSGIN1 PANX2 PCSK5 PLA2G6 PLCH2 PLXNB3 POPDC3 PREX1 PTGER3 PTGR1 SECTM1 SEL1L3 SEMA4B SERINC2 SLC7A11 SLC9A3 SPP1 SREBF1 STXBP6 TNFSF9 TNIP3 TTLL7 TXNRD1 ZNF117

Column: 41388_2024_3025_MOESM4_ESM.xlsx-Downregulated_log2FC_-0_32-Down-reg
Genes (10): ABI3BP ALPL CMKLR1 IL17RD LAMC2 MEST MYB RGS5 SEMA3D ZNF420

Column: 41388_2024_3025_MOESM4_ESM.xlsx-Downregulated_log2FC_-0_32-Down-reg_1
Genes (6): ABI3BP ALPL CMKLR1 LAMC2 RGS5 SEMA3D

Column: 41388_2024_3025_MOESM5_ESM.xlsx-Upregulated_log2FC_0_32-Up-reg
Genes (751): AAK1 ABCA1 ABCA13 ABCC3 ABCC9 ABL1 ABL2 ABTB2 ADAM19 ADAMTS14 ADAMTS16 ADAMTS3 ADAMTS6 ADAMTSL4 ADTRP AEN AFAP1 AGO2 AKAP11 AKAP12 AKR1B1 AKR1B10 AKR1C1 AKR1C2 ALDH1A3 ALK AMOTL1 AMPD3 AMZ1 ANGPT1 ANGPTL4 ANKH ANKRD11 ANPEP ANTXR2 APBA1 APBB2 APCDD1L ARAP1 ARC ARHGAP22 ARHGAP31 ARHGEF28 ARL5B ASAP1 ASAP2 ASB1 ASPH ATP13A3 B3GALT5 B3GNT2 B3GNT5 BACH1 BCL10 BCL2L1 BCL7A BDKRB1 BDKRB2 BEND3 BICD1 BIRC3 BMAL2 BMP2 BMPR1B BPNT2 BRSK1 C1QTNF1 C22orf23 C2CD2 C3orf52 C6orf132 CA12 CAMK1D CAMK2N1 CASP4 CBFB CBLB CCDC39 CCDC57 CCND1 CD274 CD82 CDC14A CDC42EP2 CDCP1 CDK17 CDK6 CDKN1A CEBPB CELSR1 CEP170 CFAP251 CFAP45 CHIC1 CHIC2 CHST11 CLCA2 CLDN1 CLDN12 CLIP2 CLMP CLSTN2 CLSTN3 CMKLR1 CNIH3 CNNM4 CNTNAP3 COL13A1 COTL1 CPEB2 CPEB4 CPED1 CPNE8 CREB3L2 CREB5 CREG1 CRYGS CSGALNACT2 CSNK1E CSRNP1 CTSS CXCL3 CXCL8 CYP26B1 DAGLA DBNDD1 DCBLD2 DENND2A DGKG DGKH DIO2 DLC1 DLG1 DLGAP4 DNER DNM1 DNMBP DNMT3A DOCK4 DOCK6 DOK6 DOT1L DPF3 DPYSL2 DRAM1 DSCAM DTNA DTX4 DUSP1 DUSP10 DUSP4 DUSP5 DUSP6 DYNC1H1 E2F7 EBF3 ECE1 EDEM3 EFHD2 EGFR EGR1 EGR2 EGR3 EHD1 EIF5A2 ELK3 EMP1 ENOX1 ENTPD7 EPAS1 EPG5 EPHA2 EPHX1 EPN2 ERN1 ERRFI1 ESM1 ETNK1 ETV1 ETV3 ETV4 ETV5 F2RL1 F2RL2 F3 FAM107B FAM124A FAM167A FAM180A FAM241A FAM3C FAM43A FBXO30 FCHO2 FCRLA FERMT1 FGD4 FGF2 FGF5 FHOD3 FJX1 FMN1 FMNL2 FMNL3 FOS FOSL1 FOXC2 FOXK1 FOXN2 FOXP1 FOXQ1 FRMD4A FSD1L FTH1 FURIN FZD8 G0S2 G6PD GABPA GAREM1 GATAD2A GBX2 GCLC GCLM GDNF GDPD5 GEM GFPT2 GLIPR1 GLIS3 GMIP GNG4 GNPNAT1 GPC1 GPR153 GPR157 GPR3 GPR39 GPR68 GPSM1 GRB14 GRPR GSAP HAS2 HBEGF HELZ2 HHIP HIPK2 HIPK3 HIVEP2 HK2 HMGA1 HMGA2 HMOX1 HOMER1 HOXB3 HPCAL1 HS3ST3A1 HS3ST3B1 HSPG2 ICAM1 IER2 IER3 IFNE IGF2BP3 IGFBP1 IGFBP5 IGFN1 IGIP IKZF2 IL11 IL1B IL1RN IL6 IL6ST IL7R INHBA INO80D INSIG1 IRAK2 IRF2BPL IRGQ IRS1 ISLR2 ISM1 ITGA10 ITGA2 ITGA3 ITGA6 ITGB3 ITGB8 ITPR3 ITPRIP ITPRIPL2 JARID2 JCAD JUN JUNB KBTBD8 KCNAB1 KCNAB2 KCNC4 KCNN4 KCNQ5 KCTD12 KDM6B KDM7A KIAA1217 KIAA1549 KIAA1549L KIAA1671 KIAA1958 KITLG KLF12 KLF16 KLHL21 KLHL28 KLHL29 KMT2D LACC1 LAMA1 LAMA5 LAMB3 LAMC2 LIF LIMS1 LOXL1 LOXL4 LPP LRIG1 LRP1 LRP10 LRP12 LRRC32 LRRC8B LRRC8C LSM12 LTBP2 LTBP4 LYPLA1 MACF1 MACIR MAF MAFF MAFK MAML3 MAN1A1 MAP1B MAP2 MAP2K3 MAP3K5 MAP4K4 MAPKBP1 MARCHF3 MARCHF4 MAST3 MAST4 MCL1 MCTP1 MEGF10 METRNL MEX3A MFSD2A MGAT5 MICAL2 MICU3 MLPH MLXIP MMD MMP1 MMP10 MMP14 MMP3 MNT MOB1B MOSMO MRPS24 MT-ND1 MT2A MTAP MTHFD2L MTSS1 MXD1 MXRA5 MYADM MYB MYC MYH15 MYO10 MYO9B NAB1 NABP1 NALF1 NAMPT NAV1 NAV2 NAV3 NBPF10 NBPF20 NCF2 NCKAP5 NCR3LG1 NEDD4L NEK10 NES NFAT5 NFATC2 NFE2L2 NFKBIZ NHSL1 NIBAN2 NID2 NIPAL1 NKD1 NKX3-1 NMNAT2 NOTCH2 NOTCH3 NPR3 NR1D1 NR2F2 NR3C2 NR4A1 NR4A3 NRCAM NRP1 NRROS NT5E NTN1 NUMB OAF OGFRL1 OLFML2A OSBP2 OSBPL8 OSGIN1 OSMR OTUB2 OTUD4 P2RY11 PAG1 PALM2AKAP2 PANK3 PANX2 PAQR5 PAX8 PCDHB11 PCDHB13 PCDHGB7 PCSK5 PDCD1LG2 PDE10A PDE4D PDGFA PDGFRA PDLIM4 PDP2 PELI1 PER2 PFKFB3 PFKFB4 PGPEP1 PHC2 PHKA1 PHLDA1 PHLDA2 PIK3CD PIM3 PIP4P2 PITPNC1 PITPNM2 PKIA PLAT PLAU PLAUR PLCH2 PLCXD3 PLEKHG5 PLEKHM3 PLK3 PLXNA1 PMAIP1 PNP PODXL POLR3A POLR3G POM121C POU2F2 PPARA PPARD PPARGC1B PPFIBP1 PPIF PPP1R15A PRDM1 PRDM8 PREX1 PRKX PSD4 PTAR1 PTGER3 PTGS1 PTGS2 PTP4A1 PTPN12 PTPN22 PTPRG PTPRU PTX3 PXN RAB11FIP2 RAB27B RAB3B RAB3IP RAC2 RAI14 RAPGEF3 RAPH1 RASA2 RASA3 RASAL2 RASD1 RASSF8 REEP3 RELB RERE REXO1 RFFL RFX3 RFX8 RGMB RGS17 RHOB RICTOR RIN2 RIPK4 RND3 RNF152 RNF157 RNF182 RNF217 RNF44 RNPEPL1 RUNX1 RUSC2 S1PR3 SACK1G SACS SAT1 SATB1 SATB2 SAV1 SCAMP1 SCUBE3 SDE2 SEC14L2 SEMA3A SEMA4B SEMA5A SEMA6D SEMA7A SERINC2 SERPINB2 SERPINB8 SERTAD2 SFRP1 SGIP1 SGK1 SGPP1 SH2B3 SH2D5 SH3BP5L SH3PXD2B SH3RF1 SH3TC1 SHC3 SHROOM2 SINHCAF SIPA1L3 SKIL SLAMF8 SLC12A6 SLC16A3 SLC16A6 SLC18A2 SLC19A2 SLC1A1 SLC20A1 SLC22A23 SLC2A13 SLC35E4 SLC36A1 SLC36A4 SLC37A2 SLC43A3 SLC45A4 SLC4A7 SLC5A3 SLC6A6 SLC7A1 SLC7A11 SLC7A2 SLC9A1 SLC9A7 SLFN5 SLIT2 SMAGP SMG9 SMOX SMTN SMURF2 SNED1 SOCS3 SOD2 SOWAHC SOX4 SOX9 SPATA13 SPHK1 SPP1 SPRED1 SPRED2 SPRY2 SPRY4 SPSB1 SPTB SRCAP SRGAP1 SRRM2 SRXN1 SSC5D ST3GAL1 ST3GAL6 STARD13 STC1 STEAP1 STEAP1B STEAP2 STK4 STX1A STX6 STXBP1 SVEP1 SYNPO SYT16 SYT7 SYTL3 TACC2 TAPBP TBX2 TBX3 TET3 TFPI TFPI2 TGFBR2 TGFBR3 TGM2 THBD THSD4 TICAM1 TIMP3 TLN1 TM4SF1 TMED5 TMED7 TMEM132A TMEM132B TMEM154 TMEM156 TMEM158 TMEM185B TMEM200A TMEM255B TMEM44 TMEM51 TNC TNFAIP3 TNFAIP6 TNFRSF10A TNFRSF10B TNFRSF11B TNFRSF21 TNFSF9 TNIP1 TNIP3 TNRC6C TNS3 TOX2 TRAF3 TRAK1 TRIB1 TRIB2 TRIM8 TSLP TSPAN13 TSPAN14 TTYH3 TUT7 TWIST2 TXNRD1 UBALD2 UBASH3B UBE2D1 UBE2W UBL3 UNC5B USP36 VAC14 VEGFA VEGFC VEPH1 VMA21 VPS37B WDFY2 WDR26 WDR36 WNT7B WWTR1 XDH XKRX YES1 ZBED6 ZBTB20 ZBTB37 ZBTB38 ZC3H12A ZC3H12C ZDHHC21 ZFP69B ZFPM2 ZMAT3 ZMIZ1 ZNF121 ZNF175 ZNF267 ZNF385A ZNF460 ZNF462 ZNF469 ZNF516 ZNF609 ZNF628 ZNF697 ZNF710 ZNF792 ZNRF3 ZSWIM4 ZSWIM5 ZSWIM6 ZSWIM9 ZXDB

Column: 41388_2024_3025_MOESM5_ESM.xlsx-Upregulated_log2FC_0_32-Up-reg_1
Genes (707): AAK1 ABCA1 ABCA13 ABCC3 ABCC9 ABL1 ABL2 ADAM19 ADAMTS14 ADAMTS16 ADAMTS6 ADTRP AEN AFAP1 AGO2 AKAP11 AKAP12 AKR1B1 AKR1B10 AKR1C1 AKR1C2 ALDH1A3 ALK AMOTL1 AMPD3 AMZ1 ANGPT1 ANGPTL4 ANKH ANKRD11 ANPEP ANTXR2 APBA1 APBB2 APCDD1L ARAP1 ARC ARHGAP22 ARHGAP31 ARHGEF28 ARL5B ASAP1 ASAP2 ASB1 ASPH ATP13A3 B3GNT2 B3GNT5 BACH1 BCL10 BCL2L1 BCL7A BDKRB1 BDKRB2 BEND3 BICD1 BIRC3 BMAL2 BMP2 BMPR1B BPNT2 BRSK1 C1QTNF1 C22orf23 C2CD2 C3orf52 C6orf132 CA12 CAMK1D CAMK2N1 CASP4 CBFB CBLB CCDC39 CCDC57 CCND1 CD274 CD82 CDC42EP2 CDCP1 CDK17 CDK6 CDKN1A CEBPB CEP170 CFAP251 CFAP45 CHIC1 CHIC2 CHST11 CLCA2 CLDN1 CLDN12 CLIP2 CLMP CLSTN2 CLSTN3 CNIH3 CNNM4 CNTNAP3 COL13A1 COTL1 CPEB2 CPEB4 CPED1 CPNE8 CREB3L2 CREB5 CREG1 CRYGS CSGALNACT2 CSNK1E CSRNP1 CTSS CXCL3 CXCL8 CYP26B1 DAGLA DBNDD1 DCBLD2 DENND2A DGKG DGKH DIO2 DLC1 DLG1 DLGAP4 DNER DNM1 DNMBP DOCK4 DOCK6 DOK6 DOT1L DPF3 DPYSL2 DRAM1 DSCAM DTNA DTX4 DUSP1 DUSP10 DUSP4 DUSP5 DUSP6 DYNC1H1 E2F7 EBF3 ECE1 EDEM3 EFHD2 EGFR EGR1 EGR2 EGR3 EHD1 EIF5A2 ELK3 EMP1 ENOX1 ENTPD7 EPAS1 EPG5 EPHA2 EPHX1 EPN2 ERN1 ERRFI1 ESM1 ETNK1 ETV1 ETV3 ETV4 ETV5 F2RL1 F2RL2 F3 FAM107B FAM124A FAM167A FAM180A FAM241A FAM3C FAM43A FBXO30 FCHO2 FCRLA FERMT1 FGD4 FGF2 FGF5 FHOD3 FJX1 FMN1 FMNL2 FMNL3 FOS FOSL1 FOXC2 FOXK1 FOXN2 FOXP1 FOXQ1 FRMD4A FSD1L FTH1 FURIN FZD8 G0S2 G6PD GABPA GATAD2A GCLC GCLM GDNF GEM GFPT2 GLIPR1 GLIS3 GNPNAT1 GPC1 GPR157 GPR3 GPR39 GPR68 GPSM1 GRB14 GRPR GSAP HAS2 HBEGF HELZ2 HHIP HIPK2 HIPK3 HIVEP2 HK2 HMGA1 HMGA2 HMOX1 HOMER1 HOXB3 HPCAL1 HS3ST3A1 HS3ST3B1 HSPG2 ICAM1 IER2 IER3 IFNE IGF2BP3 IGFBP1 IGFBP5 IGFN1 IKZF2 IL11 IL1B IL1RN IL6 IL6ST IL7R INHBA INO80D INSIG1 IRAK2 IRF2BPL IRGQ IRS1 ISLR2 ISM1 ITGA10 ITGA2 ITGA3 ITGA6 ITGB3 ITGB8 ITPR3 ITPRIP ITPRIPL2 JARID2 JCAD JUN JUNB KBTBD8 KCNQ5 KCTD12 KDM6B KDM7A KIAA1217 KIAA1549 KIAA1549L KIAA1671 KITLG KLF12 KLF16 KLHL21 KLHL28 KLHL29 KMT2D LACC1 LAMA1 LAMA5 LAMB3 LIF LIMS1 LOXL1 LOXL4 LPP LRIG1 LRP1 LRP10 LRP12 LRRC32 LRRC8B LRRC8C LSM12 LTBP2 LTBP4 LYPLA1 MACF1 MACIR MAFF MAFK MAML3 MAN1A1 MAP1B MAP2 MAP2K3 MAP3K5 MAP4K4 MAPKBP1 MARCHF4 MAST4 MCL1 MCTP1 MEGF10 METRNL MEX3A MFSD2A MGAT5 MICAL2 MLPH MLXIP MMD MMP1 MMP10 MMP14 MMP3 MNT MOB1B MOSMO MRPS24 MT-ND1 MT2A MTAP MTHFD2L MTSS1 MXD1 MXRA5 MYADM MYB MYC MYH15 MYO10 MYO9B NAB1 NABP1 NALF1 NAMPT NAV1 NAV2 NAV3 NBPF10 NBPF20 NCF2 NCKAP5 NCR3LG1 NEDD4L NEK10 NES NFAT5 NFATC2 NFE2L2 NFKBIZ NHSL1 NIBAN2 NID2 NIPAL1 NKX3-1 NMNAT2 NOTCH2 NOTCH3 NPR3 NR2F2 NR3C2 NR4A3 NRCAM NRP1 NRROS NT5E NTN1 NUMB OAF OGFRL1 OLFML2A OSBP2 OSBPL8 OSGIN1 OSMR OTUB2 OTUD4 P2RY11 PAG1 PALM2AKAP2 PANK3 PANX2 PAQR5 PCDHB11 PCDHGB7 PCSK5 PDCD1LG2 PDE10A PDE4D PDGFA PDGFRA PDLIM4 PDP2 PELI1 PER2 PFKFB3 PFKFB4 PGPEP1 PHC2 PHKA1 PHLDA1 PHLDA2 PIK3CD PIM3 PIP4P2 PITPNC1 PITPNM2 PKIA PLAT PLAU PLCH2 PLCXD3 PLEKHG5 PLEKHM3 PLK3 PLXNA1 PMAIP1 PNP PODXL POLR3A POLR3G POM121C POU2F2 PPARA PPARD PPFIBP1 PPIF PPP1R15A PRDM1 PRDM8 PREX1 PTAR1 PTGS1 PTGS2 PTP4A1 PTPN12 PTPN22 PTPRG PTPRU PTX3 PXN RAB11FIP2 RAB27B RAB3B RAB3IP RAC2 RAI14 RAPGEF3 RAPH1 RASA2 RASA3 RASAL2 RASD1 RASSF8 REEP3 RELB RERE REXO1 RFX3 RFX8 RGMB RGS17 RHOB RICTOR RIN2 RIPK4 RND3 RNF152 RNF182 RNF217 RNF44 RNPEPL1 RUNX1 RUSC2 S1PR3 SACK1G SACS SATB1 SATB2 SAV1 SCAMP1 SCUBE3 SDE2 SEC14L2 SEMA3A SEMA4B SEMA5A SEMA6D SEMA7A SERINC2 SERPINB2 SERPINB8 SERTAD2 SFRP1 SGIP1 SGK1 SGPP1 SH2B3 SH2D5 SH3BP5L SH3PXD2B SH3RF1 SH3TC1 SHC3 SHROOM2 SINHCAF SIPA1L3 SKIL SLC12A6 SLC16A3 SLC16A6 SLC18A2 SLC19A2 SLC1A1 SLC20A1 SLC22A23 SLC2A13 SLC35E4 SLC36A1 SLC36A4 SLC37A2 SLC43A3 SLC45A4 SLC4A7 SLC5A3 SLC6A6 SLC7A1 SLC7A11 SLC7A2 SLC9A1 SLC9A7 SLFN5 SLIT2 SMAGP SMG9 SMOX SMTN SMURF2 SNED1 SOCS3 SOD2 SOWAHC SOX4 SOX9 SPATA13 SPHK1 SPP1 SPRED1 SPRED2 SPRY2 SPRY4 SPSB1 SPTB SRCAP SRGAP1 SRRM2 SSC5D ST3GAL1 ST3GAL6 STARD13 STC1 STEAP1 STEAP1B STEAP2 STK4 STX1A STX6 STXBP1 SVEP1 SYNPO SYT16 SYT7 SYTL3 TACC2 TAPBP TBX2 TBX3 TET3 TFPI TFPI2 TGFBR2 TGFBR3 TGM2 THBD THSD4 TICAM1 TIMP3 TLN1 TM4SF1 TMED5 TMEM132A TMEM132B TMEM154 TMEM156 TMEM158 TMEM185B TMEM200A TMEM255B TMEM44 TMEM51 TNC TNFAIP3 TNFAIP6 TNFRSF10A TNFRSF10B TNFRSF11B TNFRSF21 TNFSF9 TNIP1 TNIP3 TNRC6C TNS3 TOX2 TRAF3 TRAK1 TRIB1 TRIB2 TRIM8 TSLP TSPAN13 TSPAN14 TTYH3 TUT7 TWIST2 TXNRD1 UBALD2 UBASH3B UBE2D1 UBE2W UBL3 UNC5B USP36 VAC14 VEGFA VEGFC VEPH1 VMA21 VPS37B WDFY2 WDR26 WDR36 WNT7B WWTR1 XDH XKRX YES1 ZBED6 ZBTB20 ZBTB37 ZBTB38 ZC3H12C ZDHHC21 ZFP69B ZFPM2 ZMAT3 ZMIZ1 ZNF121 ZNF175 ZNF267 ZNF385A ZNF462 ZNF469 ZNF516 ZNF609 ZNF628 ZNF697 ZNF710 ZNF792 ZNRF3 ZSWIM4 ZSWIM5 ZSWIM6 ZXDB

Column: 41388_2024_3025_MOESM5_ESM.xlsx-Downregulated_log2FC_-0_32-Down-reg
Genes (278): ABHD4 ACTA2 ADA AKTIP AMACR ARHGEF37 ARL4D ARMCX2 ASAP3 ATG4A ATL1 ATOH8 ATP23 BBS4 BMF BMP4 BOLA3 BORCS6 C1orf21 C5orf63 CABLES1 CABYR CAVIN2 CBR3 CCDC150 CCDC190 CCDC28B CCDC74A CCDC74B CCDC77 CCDC85A CCN4 CCNB2 CDCA7 CDH18 CDK15 CDKN3 CDPF1 CENPM CENPW CEP126 CFAP300 CFAP68 CHAF1B CHCHD1 CHN1 CHRNB1 CHSY3 CKLF CKS2 CMKLR2 CNKSR3 COA3 CORO6 CPA3 CREB3L4 CRISPLD1 CSKMT CSRP2 CUTC CXXC5 CYP1B1 DAAM1 DACT1 DCLK2 DDIT3 DDIT4 DEPTOR DMAC1 DNAJC22 DTWD1 DYNLL1 E2F8 ECI1 EFNA4 EID2B EME1 EPOR EPS8L2 FAM111B FBXO43 FHDC1 FZD2 GADD45B GALM GALT GCNT1 GEMIN2 GINS2 GLI1 GLYATL2 GMNN GTF2H5 GUCY1A1 H2AC11 H2AC6 HAUS4 HCN3 HENMT1 HES4 HEY2 HINT1 HINT2 HMGB3 HNRNPA1L2 HOXA1 HOXA2 HOXA3 HOXA5 HOXA9 HRCT1 HYLS1 ID1 ID2 ID3 IER5L IFIT1 IFT22 IFT74 ING4 INHBE IQCC ISCA2 KIF20A KLHDC8B KRABD1 KRT14 LAYN LFNG LGR5 LHX9 LIN7B LMOD1 LRIG3 LRRC28 LRRC75B LRRCC1 LYPLAL1 LYSMD4 MAMSTR MBOAT1 METTL17 MIEF2 MKS1 MND1 MORN4 MRAP2 MTMR11 MXD3 MYLIP NAP1L3 NAT1 NDUFA12 NDUFB1 NDUFC1 NEK11 NEXN NFU1 NMI NPY1R NREP NUAK1 NUDT18 NUDT2 NUDT6 NUPR1 NXN NXPH3 OIP5 OSR2 OTULINL OXTR PARP9 PCDH18 PDE6D PDLIM2 PEX11B PHF7 PKDCC PLK2 PLPP4 PPFIA2 PPM1H PPP1R3C PPT2 PRAME PRIM1 PRIMPOL PRRX2 PSMB9 PTTG1 PXMP4 RAB20 RAD51B RAD51C RASSF4 RFC4 RGS5 RHOBTB1 RMI2 RPA3 RPL39 RPL39L RPS27A RPSA2 RTL3 SAMD11 SAMD12 SAP30 SAXO6 SCN3A SELENOW SEMA3D SERAC1 SERTAD3 SESN3 SH2D4A SLC12A8 SLC25A27 SLC2A11 SLC35A1 SLC66A3 SMAD6 SNAPC5 SNN SPATA7 SPSB2 SRR SSBP2 ST6GAL2 SYNPO2 SYTL2 TATDN3 TEDC2 TENT5B TFB1M TGFB3 TGFBI THOC3 THYN1 TLCD5 TMEM107 TMEM126A TMEM218 TMEM223 TMEM256 TMEM42 TOR3A TRAF5 TRIM69 TRMT9B TRPC4 TSC22D3 TSPAN2 TTC12 TUFT1 TXNIP UBE2QL1 UBE2T UGP2 UQCC3 VAV3 VMA22 VPS45 WASHC3 WDCP WDR25 WNT10B XAF1 ZNF34 ZNF345 ZNF395 ZNF433 ZNF441 ZNF488 ZNF608 ZNF738 ZNF93

Column: 41388_2024_3025_MOESM5_ESM.xlsx-Downregulated_log2FC_-0_32-Down-reg_1
Genes (237): ABHD4 ACTA2 ADA AKTIP AMACR ARHGEF37 ARL4D ARMCX2 ASAP3 ATG4A ATL1 ATOH8 ATP23 BBS4 BMP4 BOLA3 BORCS6 C1orf21 CABLES1 CABYR CAVIN2 CBR3 CCDC150 CCDC190 CCDC28B CCDC74A CCDC77 CCDC85A CCN4 CCNB2 CDCA7 CDH18 CDK15 CDKN3 CENPM CENPW CEP126 CHAF1B CHCHD1 CHN1 CHRNB1 CHSY3 CKLF CKS2 CMKLR2 CNKSR3 COA3 CORO6 CPA3 CREB3L4 CRISPLD1 CSRP2 CUTC CXXC5 CYP1B1 DAAM1 DACT1 DCLK2 DDIT3 DDIT4 DEPTOR DMAC1 DNAJC22 DTWD1 DYNLL1 E2F8 ECI1 EME1 EPOR EPS8L2 FAM111B FBXO43 FHDC1 FZD2 GADD45B GALT GCNT1 GEMIN2 GINS2 GLI1 GMNN GTF2H5 H2AC11 H2AC6 HAUS4 HENMT1 HEY2 HINT1 HINT2 HMGB3 HNRNPA1L2 HOXA1 HOXA3 HOXA5 HOXA9 HYLS1 ID1 ID2 ID3 IER5L IFIT1 IFT22 IFT74 ING4 INHBE ISCA2 KIF20A KLHDC8B KRABD1 KRT14 LAYN LFNG LGR5 LHX9 LMOD1 LRIG3 LRRCC1 LYPLAL1 LYSMD4 MBOAT1 METTL17 MIEF2 MKS1 MND1 MORN4 MRAP2 MTMR11 MXD3 MYLIP NDUFA12 NDUFB1 NDUFC1 NEK11 NEXN NFU1 NMI NPY1R NREP NUAK1 NUDT18 NUDT2 NUPR1 NXN NXPH3 OIP5 OSR2 OTULINL OXTR PARP9 PCDH18 PDE6D PDLIM2 PEX11B PHF7 PKDCC PLK2 PLPP4 PPM1H PPP1R3C PPT2 PRAME PRIM1 PRIMPOL PRRX2 PTTG1 PXMP4 RAD51C RASSF4 RFC4 RGS5 RHOBTB1 RMI2 RPA3 RPL39 RPL39L RPS27A RPSA2 RTL3 SAMD11 SAP30 SAXO6 SCN3A SELENOW SERAC1 SERTAD3 SH2D4A SLC12A8 SLC25A27 SLC2A11 SNAPC5 SNN SPATA7 SPSB2 SRR SSBP2 ST6GAL2 SYTL2 TEDC2 TENT5B TFB1M TGFB3 TGFBI THOC3 TMEM107 TMEM126A TMEM218 TMEM223 TMEM256 TMEM42 TOR3A TRAF5 TRIM69 TRMT9B TRPC4 TSC22D3 TSPAN2 TUFT1 TXNIP UBE2QL1 UBE2T UGP2 UQCC3 VAV3 VMA22 VPS45 WASHC3 WDCP WDR25 ZNF34 ZNF345 ZNF395 ZNF433 ZNF441 ZNF488 ZNF608 ZNF738 ZNF93
